Paper: PMC9626658
Source: Rummagene, which extracts columns of genes from supplementary tables. Genes are given as human symbols even where the study used another organism, and not in the table's order.

Column: CTM2-12-e1090-s005.docx-0-Gene; CTM2-12-e1090-s005.docx-1-Gene
Caption: GTEx normal skin and according to most significant association with OS (TCGA SKCM) (Table **S1**)  Table S1 Final list of differentially expressed genes (DEGs) for cfRNA assay development ranked according to diagnostic accuracy in TCGA SKCM/GTEx normal skin and association with overall survival in TCGA SKCM. Table S2 Primer and probe sequences  Click here for additional data file
Genes (12): BACE2 CCNA2 CDC25A COPS8 DTL DTYMK E2F3 FOXM1 KIF4A KPNA2 SLC25A13 SLC45A2
